Paper: PMC7992042
Gene lists read by software from the paper's tables and supplementary files (Rummagene). Names were converted to human gene symbols, whatever the organism studied; row order is not kept.

Column: v1.xml-Table_2-target
Genes (5): LEP, LRP1, SIRT1, SMPD3, TYROBP
